Gene lists read by software from the paper's tables and supplementary files (Rummagene). Names were converted to human gene symbols, whatever the organism studied; row order is not kept.

Genes (86): ANAPC5 ATF3 ATF4 ATF6 B2M BAG3 BTG2 CALR CARS1 CEBPB CHMP4B CLU CRELD2 DDIT3 DDIT4 DERL2 DNAJB1 DNAJB11 DNAJB4 DNAJB9 DNAJC10 EIF4H ERP44 GADD45A GCLC GCLM GSR GUSB HERPUD1 HNRNPK HSD17B7 HSP90AA1 HSPA13 HSPA1A HSPA1B HSPA4L HSPA5 HSPB1 HSPD1 HSPH1 HYOU1 IER5 LMAN1 MANF MBNL2 ME1 MIS12 MRPL9 NQO1 OSTC PDIA4 PDIA6 PIGT PPP1R15A PRDX1 PSMB1 RBM42 RNF181 RPL13 RPLP0 SEL1L SERPINH1 SLC39A14 SOD1 SOD2 SQSTM1 SRP19 SRPRB SSBP1 SSR1 SSR3 STARD4 STT3A SUMO1 SUPT6H THRAP3 TMEM50B TRIB3 TXN TXNRD1 UBE2D3 UFC1 UFM1 UGDH WARS1 YARS1
Column: media-1.xlsx-Sheet1-Gene

Paper: PMC10862789
